Paper: PMC6684494
Source: Rummagene, which extracts columns of genes from supplementary tables. Genes are given as human symbols even where the study used another organism, and not in the table's order.

Column: main.nxml--Receptor
Caption: (activation or inhibition) of adenylyl cyclase (AC) activity or phospholipase C-pathways. As seen in **Table 2**  Putative receptors for UTP in the human heartP2X1P2X2P2X3P2X4P2X5P2X6P2X7P2Y1P2Y2P2Y4P2Y6P2Y11P2Y12P2Y13P2Y14CystLT1RCystLT2R
Genes (14): P2RX1, P2RX2, P2RX3, P2RX4, P2RX5, P2RX6, P2RX7, P2RY1, P2RY12, P2RY13, P2RY14, P2RY2, P2RY4, P2RY6
